Paper: PMC11533663
Gene lists read by software from the paper's tables and supplementary files (Rummagene). Names were converted to human gene symbols, whatever the organism studied; row order is not kept.

Column: mmc8.xlsx-Sheet1-Gene_IDs
Genes (4): COX20, HNRNPU, MYH9, RPL4

Column: mmc10.xlsx-Sheet1-One_gene
Genes (9): MT-ATP6, MT-CO1, MT-CO2, MT-CO3, MT-CYB, MT-ND1, MT-ND2, MT-ND4, MT-ND4L
